Source: Rummagene, which extracts columns of genes from supplementary tables. Genes are given as human symbols even where the study used another organism, and not in the table's order.

Genes (11): GAPDH, MCAM, CD34, MSGN1, PECAM1, GATA4, CSPG4, ACTA2, TBXT, B3GAT1, KDR
Column: pone.0083755.s001.docx-0-Gene
Caption: replicates. The primer sequences for the genes used in this study are listed in **Table S1**  Primer sequences used for RT-PCR.(DOCX)  Click here for additional data file

Paper: PMC3875480
